Paper: PMC4030706
Source: Rummagene, which extracts columns of genes from supplementary tables. Genes are given as human symbols even where the study used another organism, and not in the table's order.

Column: v1.xml-Table_1-Chemokine_receptor_or_growth_factor_receptor
Genes (9): CXCR4, IGF1R, CCR1, CCR4, CCR9, PDGFRB, CSF1R, CX3CR1, CCR7
